Paper: PMC7991091
Source: Rummagene, which extracts columns of genes from supplementary tables. Genes are given as human symbols even where the study used another organism, and not in the table's order.

Column: Table_1.DOCX-0-ABCA4
Caption: then performed using a capture panel including 131 known inherited retinal disease (IRD) genes (**Supplementary Table 1**)  131 inherited retinal disease genes analyzed by targeted NGS diagnostic testing  Click here for additional data file
Genes (14): ARL2BP, BBS10, ADIPOR1, ABCB6, BBS9, AGBL5, ARHGEF18, BBS2, BBS1, AHR, ABCC6, ARL6, ARL3, BBS12

Column: Table_1.DOCX-0-IMPG1
Genes (11): KCNV2, KIZ, MFSD8, LRAT, LCA5, MKKS, NEUROD1, KCNJ13, IMPG2, KIAA1549, MAK

Column: Table_1.DOCX-0-NR2E3
Genes (12): OFD1, PRDM13, BBS9, POMGNT1, OTX2, PRPF3, PRPH2, PDE6A, NRL, PRPF8, PROM1, RBP3

Column: Table_1.DOCX-0-SNRNP200
Genes (10): ZNF408, TOPORS, TIMP3, TTC8, USH2A, USH1C, USH1G, ZNF513, TULP1, VCAN
